Paper: PMC10834368
Source: Rummagene, which extracts columns of genes from supplementary tables. Genes are given as human symbols even where the study used another organism, and not in the table's order.

Column: 41590_2023_1724_MOESM1_ESM.pdf-6-ARL15
Genes (15): AHNAK, APOO, H1-10, H1-4, H2AC15, H2AC17, ITGB1, KLF6, MTFP1, MYO1F, PECAM1, RGPD2, S100A6, SPCS3, TTC39C
